Paper: PMC11103500
Source: Rummagene, which extracts columns of genes from supplementary tables. Genes are given as human symbols even where the study used another organism, and not in the table's order.

Column: thnov14p2835s1.pdf-3-Rb
Genes (13): PECAM1, RAD51, NF1, RAD50, RASGRP1, CHEK2, VPS28, CD81, CD63, EEA1, CHEK1, MYC, CD9
